Paper: PMC11386124
Gene lists read by software from the paper's tables and supplementary files (Rummagene). Names were converted to human gene symbols, whatever the organism studied; row order is not kept.

Column: mmc1.xlsx-Sheet2-ADIPOQ
Genes (130): PCK1 BMP4 LIFR PPARA PCK2 RBL2 ASIP RARA IRS2 DLK1 GATA2 OSM IGF1 GH1 TWIST1 NCOR2 INS SCD FZD1 SLC2A4 SMAD3 RB1 LPIN2 NRIP1 NR2F1 PRLR NCOA1 CNTFR SFRP4 CREB1 MIXL1 MEF2B PLIN1 IRS1 AGT RETN CDKN1A LPL WWTR1 ZMPSTE24 SERPINE1 CEBPA RBL1 RXRG KLF7 DDIT3 STAT6 RORA BMP3 PTGIS EPAS1 NCOA2 SOCS3 NDN EBF1 FOXC2 ID3 STAT1 LPIN3 EGR2 MEF2A LIF CEBPB KLF15 IL6 CELF1 WNT5B NR1H3 IL6ST SPOCK1 BMP2 CYP26B1 NR3C1 PPARD NCOR1 FRZB TGFB1 MEF2C BSCL2 CFD STAT3 WNT10B NAMPT CEBPD SOCS1 GADD45B CTNNB1 STAT5B E2F1 LIPE SREBF1 BMP1 RXRA E2F4 PLIN2 MEF2D LPIN1 GATA4 GATA3 KLF5 HNF1A LMNA CISD1 MIF GTF3A FOXO1 DVL1 UCP1 TRIB3 PPARG BORCS8-MEF2B MBNL1 IRS4 STAT2 AGPAT2 STAT5A LEP WNT1 HIF1A AHR CYP26A1 GDF10 SP1 GADD45A TNF KLF6 HMGA1 FAS PNPLA3 PPARGC1A
